Paper: PMC8946879
Gene lists read by software from the paper's tables and supplementary files (Rummagene). Names were converted to human gene symbols, whatever the organism studied; row order is not kept.

Column: dentistry-10-00038.nxml--IHC_Antibody; dentistry-10-00038.nxml--Antibody
Caption: in CFX Connect (Bio-Rad Laboratories, Mississauga, ON, Canada). The assay information is shown in **Table 7**  Summary of primers employed in RT-qPCRCD68NESTINSOX2SOX9SOX10NF2GFAPBeta-ActinBeta-TUB3
Genes (6): CD68 GAP43 CD40 SOX10 ENO2 CD163

Column: dentistry-10-00038.nxml--Gene; dentistry-10-00038.nxml--Gene_Assay
Caption: in CFX Connect (Bio-Rad Laboratories, Mississauga, ON, Canada). The assay information is shown in **Table 7**  Summary of primers employed in RT-qPCRCD68NESTINSOX2SOX9SOX10NF2GFAPBeta-ActinBeta-TUB3
Genes (6): SOX9 NF2 SOX10 GFAP CD68 SOX2
